Paper: PMC9357191 (part 9 of 28)
Source: Rummagene, which extracts columns of genes from supplementary tables. Genes are given as human symbols even where the study used another organism, and not in the table's order.

Column: cir-22-0040_supplementary_tables_s1-s7_suppst1-7.xlsx-Supplementary_Table_S3-Unnamed_59
Caption: Click here for additional data file
Genes (494): ANAPC2, FBXL3, IGF2R, CYB5R4, WLS, UBFD1, CSF1R, RAPGEF4, TOX2, SDHD, CROT, C12orf75, SYT11, SPCS3, ZNF277, DSE, WFS1, TBC1D10B, SLC67A2, ZNRF4, PEX2, POU2F2, ADD1, IKBKE, UBE2G2, CHRM4, IL10RB, VPS26B, CDC42BPG, ANKRD46, GZMM, TBC1D16, CD40, VPS37B, RAB11A, TMEM43, ADRB2, PUS3, COL5A2, DDX3X, GIMAP2, HACD4, TCERG1, NUDT6, FAM170A, COP1, XIRP2, SLC25A4, EN1, ZNF385A, ANTXR2, KLF7, SPATS2L, H3C2, SIVA1, KIF3C, SLC10A7, SLC22A25, AMZ2, IL1RN, PLB1, AHR, G6PC3, TGFB3, LHFPL6, RGS20, MCCC2, CDKN3, ARHGAP8, BSCL2, BMP2K, CASP1, PLEKHF1, ITGAL, CD47, SLC22A17, MMD, TCF4, SLCO2B1, CTRC, GJA3, NDST3, PEMT, METTL8, OXR1, RHD, GLRX, LCK, TENT4A, EFHD2, FAM181A, STOML2, FMR1, ARPC5L, ARFIP1, KCTD18, GPC1, HSH2D, STAT6, EGR2, CTSA, AMOT, ALKBH5, CHMP4B, NDUFS2, CENPI, SOCS1, AP3M1, RO60, CD72, CA2, AUP1, C16orf54, MTM1, CD5, EML5, MTR, ANKRD55, FGF7, VDAC3, CDH5, H2AJ, SLC29A1, P2RX4, SHFL, EARS2, CLIP4, ANXA4, LHX1, NVL, COMMD7, PPP2R5E, ARMH3, NSRP1, SRFBP1, PCDH11X, CLPX, C5AR1, POMGNT2, MSX2, SEC16B, KRT1, CEP43, IMPG1, SLC27A1, RGS13, STX5, SDC4, DPY19L1, ZCCHC24, ZCCHC14, FAS, VCF1, PDCD11, HIP1R, DELE1, SUCO, FKBP5, ABCC5, ARHGEF26, FOXK2, RPP14, TOX, KLK4, NSA2, PRKCB, SCIN, TNFRSF14, RCHY1, FEM1C, KIF17, CKS2, RAB42, GPCPD1, PAN2, DEPDC7, SLC7A10, ZBTB4, BICD1, ENG, PPT2, MAP1LC3A, MAP6, ZFP82, DHX38, NTPCR, SH2B3, IL12B, AGPAT4, CHCHD2, TRIM28, CMTM7, RAC3, SHCBP1, TCP1, RILPL2, ATP6V1F, OBI1, CXCR2, PSMA4, BTNL9, UNC50, RPS18, HID1, LSR, DGKA, GNAL, PRRT1, GYG1, TTC13, DGKZ, EBAG9, TYMS, RABGGTA, MTERF4, CORO2B, PSPN, NT5E, RBM48, ITM2A, NTSR2, PRKCA, SGF29, PLXNC1, ITM2B, LAGE3, DNAJB4, HNRNPA1, CDS1, TBC1D13, HLA-DOA, FAM216A, SAA1, AP1AR, KLRG1, NIPAL3, DEPTOR, IMPDH1, PTPRM, NAA11, KCNU1, CCDC12, REG3A, ZNF367, TRIP10, GOLPH3, DNAI3, UBE2N, RNF115, MAGEE1, TRPM2, ACAP3, NTRK2, LRP8, GSTK1, TRAPPC12, ISYNA1, MADD, IL9R, PRMT6, ANXA2, SAMHD1, FKBP4, PRKAB2, UBR4, LSM6, RAC1, ACBD6, KPLCE, NEFH, SLFN13, TPCN1, GTF2H5, VPS4B, MTHFD1L, PTPN12, FHOD3, THUMPD1, SEMA4D, KIF18B, TCF7L2, ADAP1, RGL1, HDDC2, SLC25A13, TOR1AIP1, SLC30A5, PARM1, BACE1, NDUFB3, YIF1A, PBX2, SLAMF1, DNAAF4, ZCCHC2, MOGS, KLHDC8B, RFLNB, AGO2, CNIH4, ADSS2, LMNA, DTX3, ARSG, PABPC4, AQP9, MCM4, KMT2A, PFKFB3, CD200R1L, KLHL13, MYO1F, EXOSC8, TRIOBP, ANAPC13, PDGFD, ZSCAN22, NMB, RBM4B, RANBP10, SH3GL3, COMMD2, MRPL46, SNRK, ZNF264, KBTBD7, OGFOD3, NSL1, RBM38, PAFAH1B2, SSR3, PDE3B, FLNA, HSF2, TMX4, TXNIP, SYNM, DCK, CD244, HLA-E, IFT80, FGR, PRDM2, DDX5, PLSCR1, ACOXL, SMC4, AMPH, NR4A1, S1PR5, PLEKHH1, LRPPRC, AURKB, DDB1, SNX1, ATP6V1G2, CLSPN, LITAF, GPANK1, POLR1G, MXD1, RPS10, ZBTB2, SLC30A2, GALC, YAF2, JUP, SPSB1, DAPK2, CXCL11, CXCL1, SFXN2, PIM1, IVD, ANXA7, ATXN7, SNX10, VAMP8, CFAP126, KPNA3, TTC7A, APOO, RAI14, MKRN1, FGFR1OP2, MCM10, EEIG1, ZNF879, FCHO2, ADH4, H2AX, USP32, DDOST, NID1, PEA15, GLS, DIP2B, IZUMO1R, EIF4A2, FBXO32, PDCD4, SLC30A4, BHLHE40, CCND2, AOPEP, PTPN13, RAMP1, PSMA2, ST6GALNAC6, SPRY1, RASGRP1, PCCB, IQGAP2, CD5L, ARMH4, BBS2, PSCA, FBXW12, MCM3, SNRPC, TIMM10B, C1QTNF2, PSEN2, BCKDHB, EYA1, XRCC4, UNC13B, LRRC18, BEND4, ZDHHC14, UBE2L6, MTSS1, PNN, CDKN2D, CHAF1A, BTF3, GLUD1, GAK, OAF, TMEM14B, B4GALT5, KCNK10, C6orf136, ITGA4, KBTBD11, PSMA5, HDDC3, ACVR2A, MMP25, RNGTT, APOBEC3B, CFAP20, DUS1L, STMN1, ARHGAP9, EOMES, TLK1, RABAC1, GGA1, EMC8, SERBP1, SH3PXD2A, ITGAE, EFNB1, E2F8, SUB1, CCDC136, OR51B4, NBEAL2, ASS1, TRAF3IP3, FUT8, CCDC126, HSD17B8, CDCP1, NQO1, LCT, TMEM204, BOD1L1, C2orf72, TNFRSF10A, ABCD1, TLR6, NUFIP1, CALML5, BCL9, CUEDC2, IER3, RABEPK, XPOT, MINDY1, PER1, POMC, CD3E

Column: cir-22-0040_supplementary_tables_s1-s7_suppst1-7.xlsx-Supplementary_Table_S3-Unnamed_60
Caption: Click here for additional data file
Genes (504): H1-2, ENPP2, ZBTB16, TPRG1, MRPS14, LHPP, ABHD17B, ARHGEF28, BBIP1, UBASH3A, RSL24D1, FAM168A, BLNK, MIGA1, BCR, LGMN, TRARG1, UPK1A, GGT5, RAB27B, USP5, DNAJB9, WDR6, SLC35B2, B4GALNT1, PERP, PPID, MDFIC, ELAVL4, PDHB, GPRC5A, INTS14, ARHGAP9, GAS2L3, COPZ1, PTGR1, RPS6KA6, ITCH, WDR12, SLC35A2, LMTK2, APOBEC3B, CHRNA1, DCTPP1, CCDC85A, IFRD1, RBFOX1, SCG5, ERLEC1, IFNG, LDAF1, LDHD, TLE4, PPFIA4, BCAP31, SBK1, SIK2, GPR153, BACC1, COQ8A, GGTA1, RPS6KB2, IFTAP, OLFM1, NOAZFP, BTG1, TMEM68, DPH7, ACAP1, DTX4, FNTA, MISO1, APC, RPL18, FBXO38, SNX10, PTGES3, PLK2, DENND5B, SLA, ILRUN, AQP9, RPL4, RING1, DDX24, EPHA8, MTMR14, PTGES2, CPXM1, PAPSS1, CRIPTO, SPG7, ATP5MG, PELP1, WRN, MAML3, GLOD4, ICAM3, RGS1, ABHD18, RFX1, IRF1, GPR15, RNMT, RPL27, HMOX2, LGALS9, HSPB1, TMEM126A, MATN1, HDAC7, PMFBP1, LGI1, CMIP, NR4A1, NUP107, FITM1, WIPF1, ARID3A, AP3B1, ST3GAL6, FNDC1, CCDC73, PSMC1, ZBTB2, BAG2, LIMD1, HDHD2, EIF1, GYG1, ATF6, VANGL2, CXXC5, JUN, PCNA, AHCYL2, PWP2, BIVM, DGAT1, HCFC2, FGL2, SLC46A3, VAMP2, OTOS, RCAN3, HEATR6, RANBP10, LYSMD1, HPX, CAMK2N1, TRAPPC9, CSNK1A1, NCF1, MAPK1, PPA1, TTLL7, GCSH, CORO1B, PSMG2, ARHGAP35, GCNT2, C1orf54, CD109, KNOP1, FEM1B, TSPAN32, CHCT1, KMO, EPOR, ANKRD6, YPEL3, SMARCD2, CLDN18, MYO1C, KIDINS220, PXYLP1, CD3D, PROCR, METTL21A, NDRG3, AP3D1, ADGRA2, HS2ST1, PLCG2, SSBP4, EVA1B, PLSCR1, TBL3, NUDT4, GAS7, ERMARD, GAMT, H2AC8, SLC4A4, PGLYRP1, TBCC, FAM89B, PER1, KGD4, EOMES, RELL2, CWH43, ZNF623, TACC3, HVCN1, SLA2, PARP8, KIF23, CYP2U1, TSPAN12, KCNAB1, ZNF451, NCMAP, DRG1, PIP4K2A, LZTFL1, RPS19, PAIP2, KCTD18, GZMA, CTSF, CDK14, BCAS3, SREBF1, TRIM23, GOLGA7, PNPLA3, CLEC7A, PFAS, VPS33A, VSX2, MIS18BP1, CLDND1, AKIRIN1, CACNG7, ARL6IP4, SLAMF7, TMPO, TXNIP, EAF2, VMA22, HCN3, CTDSP2, SYCP1, PREP, ZBTB1, ADGRG2, UPB1, TAF1, NOP10, TOP1, CDCA8, TCF7L2, COMMD10, IL2, GANAB, DDC, IPCEF1, PSAT1, SMG1, HEXA, TMEM171, PSME3, POLE, PAFAH1B2, NDUFA2, PRR13, CC2D1A, NDUFA8, EML5, CALCR, MYCBP, RHBDF1, RSAD2, MAP3K1, EXOSC4, OTULIN, QNG1, PNCK, TYK2, KIF22, GRHL1, DLX1, KRT4, ATAT1, LMF2, TTC4, CKS2, MT1E, KCNJ8, RMI2, WBP1, SNIP1, CIBAR1, CDC37L1, MAP4K1, CIP2A, SMN1, VTI1A, SESN1, NANS, TAX1BP3, TOX2, ARRB1, LUC7L, SDF2, ULK2, GFRA4, RNLS, OCSTAMP, MRPS12, ADK, AUH, RBM14, IER2, SSTR5, PHRF1, PPARA, GCH1, SLBP, GABPA, MPPE1, INTS4, FHIT, TRIB1, SNX20, LRCH3, DFFB, SMPDL3A, BSDC1, IL6R, MSL2, RALGPS2, RNF19A, AGBL2, MYBPC1, NMT2, ENTPD5, TBL1X, SNAP23, SLC6A2, CCDC28B, SFXN1, SMC4, GZMB, NELFE, PPP1CB, MEF2C, IDH3A, CCT2, SYTL3, KLHL2, AFM, COL27A1, SIPA1L2, SMC2, ID2, DYNLRB1, SHFL, LYL1, SCN2A, SLK, FASLG, MRPL17, ITGA9, IL17RB, BCL2L11, UFSP1, CKB, PSMA4, PLA2G4C, ST8SIA4, ZFPM2, DSC1, COL6A3, HK2, PPP4R1, MMP7, TRPS1, DKK2, C9orf78, FCGR3B, CDH13, ENOX2, TMEM204, TXNRD3, ARHGAP29, PFKFB3, CADM1, NOC4L, IL1A, CRTAM, TNS3, RTL5, ZNF436, HMMR, P4HA1, VEGFB, KPNA4, TGFB1I1, HLA-DOA, CHRNA5, MZB1, MAP3K5, NR1H3, OXCT1, H2AZ1, CCR2, GEMIN7, ITGB1, IL1RN, IRF7, PELI1, CD160, REC8, POP1, ZNHIT3, STMP1, PHC2, CCR7, THRAP3, C19orf25, ARL4C, SLC9A8, SCN7A, LRIG1, GPC1, CD44, SDCBP, GRIP2, DPYSL2, CYP2D6, TNP2, TAGAP, CDT1, JMJD8, STEAP1, ACACA, TMEM38B, PROM1, ST8SIA1, SP140, STRA6, ECHDC1, ESM1, RNF166, C2CD5, POU5F2, ITK, SNRPA, ZFP36, TBC1D17, FUT7, GRAMD4, EYA2, PRAG1, RUVBL2, TOR3A, DUSP4, H2AX, IQGAP2, ADORA2A, ANGPTL1, DYM, CYP19A1, ST3GAL4, AMBP, MAP3K10, ABTB3, SKAP2, TPM2, NUP93, MRPL38, HDDC3, VPS25, SLC35G6, ARSI, PTPN12, BBS2, GBP7, EFCAB3, IFIT1, BTK, XAF1, DOK2, NR2C2, CMAS, WNK1, PSMB4, PPFIBP2, CARMIL2, ARHGAP24, GDI1, PTPRC, GOLGA7B, CD83, GPM6B, NAMPT, SYNE2, TRAPPC14, FBXO3, KLF10, UAP1, TOMM40

Column: cir-22-0040_supplementary_tables_s1-s7_suppst1-7.xlsx-Supplementary_Table_S3-Unnamed_61
Caption: Click here for additional data file
Genes (501): P2RX4, CCNB1, GGH, CARMIL1, CAPN2, SIRPB1, ACSL4, BBLN, PLAU, TENM1, RPS6KB1, WDR43, POP1, RPL39, LCE2B, SLC75A1, CYB5B, PAK4, TTC33, CEBPB, WNT1, KDELR2, NDUFS8, BHLHE40, PEPD, MIER3, MAN1C1, ITGAX, RAB4B, HGSNAT, RIDA, SYT9, SBDS, MFHAS1, KCTD12, CD2, TNFSF12, LYPD6B, SIVA1, OLFM3, TOPORS, LRR1, GTF3A, ILRUN, HMGA1, GLUL, TMEM158, FAU, HIPK3, PSMA1, DUSP22, RUBCN, CCS, PRKAA2, PRODH, DHRS9, PTK6, GALNT1, LTBP3, IKBKE, RPL3L, HIRIP3, TRAPPC8, TMEM79, CTSC, DZIP3, PPP1R36, CDK4, ATP5F1A, ATP11A, RRP7A, LIX1, TBC1D9, HSH2D, COX10, VDAC3, NRF1, HMG20A, GAS7, TRIB1, PPP3CC, INSL6, CTSD, APOBR, VIM, AMMECR1, NDUFB6, PRKAR2A, AIDA, CTNNAL1, MNS1, SAGE1, ETNK1, BAZ2A, DCAF1, GPR82, H3C14, ATP10A, FDPS, FLI1, GRAMD2B, ARHGAP24, EFHD2, DUSP1, ZBTB42, HSPD1, CENPM, MOV10, HLA-DOB, PKP3, AHSA1, ETV5, PRMT3, RBM42, TRAF2, KIF13B, TLE4, WASF2, MTM1, PCNA, TSPAN2, GNG5, ARHGEF11, MLXIP, CUL4A, CPD, LRRC25, SELENOT, TP53BP2, GFM1, AHNAK, RNASET2, WNK3, FBXO4, SLC46A2, DGLUCY, TIMM44, PRSS35, EIF4H, NDUFB8, FRMD4B, MRM3, SLC25A33, ETFB, ZBTB45, MTF1, YIPF1, MYO1H, IFNA21, WNK4, DYRK2, PLCL1, PDGFA, PSMA5, UNKL, SLC1A2, CCDC178, ANGPTL2, SERPINB9, NEU1, ECE1, PARP14, WWP2, CYFIP1, CSNK2A1, CACNB3, S100B, CD33, SYDE1, PRELID1, H2AC25, GABRG2, MRPL32, TNIP3, SDHC, UBL3, IFIT1B, CFTR, QSER1, RREB1, SLC7A11, CEP89, OCIAD1, RELB, PLIN2, GAS6, QPRT, UBE2M, EXOSC7, SKIC3, SCAMP2, SLC38A2, TUBA4A, POU5F1B, TMEM127, TIMM17B, SIAH1, PAFAH1B2, MASTL, CRELD2, MGRN1, SMCO4, SMIM12, ABHD10, SNAPC3, DAP, PTGIS, COX11, APEX1, ZNHIT1, RAB36, ESF1, UBE2J2, TTF1, CSRNP1, RAPGEF4, INTS11, EMB, SHMT2, OSGIN2, BMX, GOSR1, CNOT7, VPS72, CHLSN, SLC25A15, SURF1, PKIG, MAFG, PIK3R1, STAT5A, GLCCI1, TASOR2, IL6ST, IRF4, TKTL1, ARFIP1, GOLGA3, FAAP24, JMJD8, CST7, SDHD, TCL1A, TRIM25, F9, PLEKHA5, TLE3, RPS14, GSS, BEND5, GMFG, LMAN1, NCBP3, ZSCAN20, A2M, CKB, ADI1, DHX35, EIF4A3, NMI, SH2D2A, CYSTM1, XPNPEP1, STARD7, SLC15A3, SLC25A25, ODC1, CECR2, ADA, OR5K1, ARPC5L, BAHD1, GZMM, GP1BA, GMEB2, ELOVL2, CHAF1B, BNC1, PSENEN, CSNK1E, CD84, UROD, WTAP, DDX50, PRR4, TCF7, HOXA9, TMEM71, ITGA2, NIBAN1, ARL4A, PON3, SLF2, ADD1, SHC4, PHLPP1, CYBA, YME1L1, WDR18, HACD2, GPR183, AGER, ALCAM, UQCC5, GCFC2, WRNIP1, YWHAQ, CENATAC, SSBP4, RAB9B, RAB6B, DHX57, EWSR1, GCOM1, DCPH1, PHF14, DENND4C, ZAP70, TGFB1, STXBP2, ZNF44, IL17RA, STRA6, TMEM40, PTEN, VIPR1, ZFYVE1, CAPG, CDC14B, HSD17B10, VGF, RND3, EIF2S3, TRAPPC5, UBR2, SLC29A1, USP12, CERK, NIPAL4, RAB33B, CCDC30, TRMT1, TRAF5, EGR4, CD300LF, KRTAP7-1, SHROOM3, CGAS, SYS1, TTC4, ARRDC4, RUNDC3A, MRFAP1, FASTKD2, SLC33A2, PTPRCAP, PDLIM4, MAN1A2, RNF34, CACNG3, MAF, BUB1, RGS16, SYPL1, NECAB3, PLSCR1, BFSP1, PLAC8, CAP1, CD53, CHIA, DCAF6, APOC2, BABAM1, PSMA6, EXOC3L4, PPP2R5A, RAB19, CPSF2, CREBRF, SPMIP8, AFG2B, CRIM1, WIZ, ATP1A1, PGM2, HDAC2, ZNF35, AOAH, UBXN1, GPR174, E2F1, LIN37, CYTH3, PC, NCOA4, EPS8, RNF19B, AMN1, MAP3K4, GAS2L3, RAB3GAP1, CD79B, DDX18, EZH1, PDE4B, RAD9B, ALDH2, PNPLA2, RAB13, RMDN2, BBOF1, TMEM178A, RNF115, MRM2, ANTXR2, SF3B5, MYEF2, ZNF569, NFYC, IFI44, ACADM, SH3PXD2B, LAP3, MAPK10, PAICS, CH25H, ZNF521, OAS3, RPL18, IL31RA, GLYATL2, RAB2A, PSEN2, AKT3, MID1IP1, BCAT1, CABIN1, MAPK14, EYA4, RPL17, NTN3, SPINT2, ARID5B, RINT1, FLVCR2, POGLUT2, POLR1G, RASSF2, OIP5, CLCN7, CBX4, COBLL1, ADAM28, SLFN12L, SURF4, GRIK1, RNF144B, GATM, BCL6B, SESN3, PCCB, PRG3, FAAP100, MCHR1, SNTB2, CCR9, GEM, PDK1, YKT6, RBM33, NPRL2, ADAM19, ZNF444, GZMA, MARCO, PTK2, HMGXB3, FKBP4, ICAM2, SIDT1, ZDHHC20, NR4A2, ITGB3BP, IFT80, CDC20, SLC39A14, NBL1, FBXO17, CDC42, CLCN5, AQP6, URM1, MRPL36, ARL6IP6, PRIM1, PARP10, GBP4, SLC38A7, EOMES, MOGS

Column: cir-22-0040_supplementary_tables_s1-s7_suppst1-7.xlsx-Supplementary_Table_S3-Unnamed_62
Caption: Click here for additional data file
Genes (513): M1AP, REEP4, CDH10, KLHL2, MTX2, ABT1, CCR7, STK4, TBL1X, CMPK2, ICE1, SIVA1, NOC3L, CDON, APPL2, SH3BGRL2, UBALD2, FCER1G, ASIP, BCL11A, CD19, TNFSF14, RNF44, TTC12, GADD45G, PSD3, MKNK2, FHIP2A, SHB, MAB21L4, SFXN1, KLHL3, LRRC56, MBD3L1, MAP7, PIGA, PIKFYVE, TFPI, TMEM248, KLHL12, SH2D3C, CDH24, IDI1, ATP9A, ARHGEF4, SDHC, CTLA4, VSIR, MMGT1, AKIRIN2, PDK1, ADM, DNAJC17, CRIP1, TMEM62, USE1, CSTB, ITGAE, SH2D4B, ITGB7, RALGPS2, TIMP2, CCDC59, TOR2A, RAB14, LIPT1, MANBAL, MARCKSL1, SORCS1, DR1, BPIFA2, RAB10, SLC39A14, RBM11, ST3GAL4, CNOT4, ZNF654, TMEM177, DUS1L, ZCCHC2, NXPE3, ZBTB18, PCGF5, RAB20, TYW5, PLEKHF2, SLC29A3, TRA, NR1D2, SESN2, WDR62, YPEL2, PFN1, NDUFA7, CDC50B, MAGEL2, IL1A, SLC26A11, FXN, FAM78A, SSBP2, THAP1, MRPL50, LLGL1, EIF2B2, GFRA3, GATM, PBX3, RCAN3, DOCK4, ITGB5, CXCL2, RPS9, CCR10, TAF10, PRKAG2, MRPS11, GRB10, IL6R, ZDHHC15, IRF9, DNAJC14, SUB1, IRF7, PDE2A, FADS1, PLP2, DDX24, SLC71A1, N4BP2L1, APOBEC3G, HDAC3, STAG2, FGFR1OP2, SBF2, REM1, PPARGC1B, TNF, TP53INP1, MPHOSPH9, DNAJC6, TRIP12, CBR4, NNT, CD83, ARHGAP9, TCF12, CCR9, NIP7, SAG, KRT38, PRC1, DUOXA2, RINT1, NCR2, ATP6V1F, MSR1, NDRG3, IFT27, PHF1, RBM38, WNK1, LANCL2, KEAP1, SHBG, PARP15, GADD45B, DCAF11, NDUFB7, NUSAP1, SPRED2, ACAA2, SLCO3A1, ST6GALNAC5, FLNA, PFKFB4, FOXB1, AKIRIN1, PHF13, ARPC2, RNF149, SLC4A4, PNP, PDE8B, C2, BASP1, ARAP2, WARS2, SMG8, SEMA7A, MTMR3, PAPSS2, BANP, KCNJ8, MEF2C, MRPS28, PARP14, PIDD1, CD96, NOS2, PLS1, BLOC1S4, RNH1, MAP1LC3B, SOCS2, RTN4, DAGLB, WDR11, EPS15L1, ZSCAN2, GRB2, HOXB3, FBXL17, CADM1, CXCL9, MAGI1, DDC, GNAO1, MTERF2, HRH2, MXD4, PML, COPS8, GJC2, IFNGR1, CAB39L, DUS3L, TNNC2, TM9SF4, PDPN, BEX1, HPRT1, ZRANB2, PI4K2A, RNF32, STK24, INSM1, SLC25A3, DLEC1, SH3BP2, PSMG2, CD81, INCA1, FLOT1, KRT23, SLC25A4, MC1R, ZFAND3, ISLR, TWF1, WDR74, AP2A1, VMO1, FUNDC1, NEFH, ZFP36L2, DCLK1, SEMA3A, KLF13, DUSP1, LAMP2, SRD5A3, ANKRD31, LARP1, BATF, FXR1, OCM2, RPS3A, ALDOA, TENT5B, IL1R1, STYX, USP11, BSDC1, EEF1G, UCN2, SLC30A5, GYG1, CYP1B1, TCF3, CAMSAP2, CD164, SWAP70, CTNNA1, SH2B3, HEATR6, EVI2A, SLC7A2, AIPL1, NKG7, ABCB4, GNPTG, GATA3, TRAPPC10, MIS18BP1, CASK, CYFIP1, UBE2L6, PIGT, IL11RA, RGS10, FEZ2, TMEM70, PCLAF, ARRB1, PGM2L1, LRIF1, TNFSF8, HAUS5, EXO1, ZNF521, SMARCC1, VNN2, B2M, ATP5F1E, SERTAD1, PCK1, PPM1F, PGRMC1, IFIT2, H4C8, CAMSAP1, IFIH1, DLG5, DENND2D, NMBR, STAT6, BRCA2, FLOT2, TPD52L2, CCAR2, ARRDC3, DHRS11, SH3PXD2A, SH3BGRL, NECAP2, LAPTM5, EXOSC7, BIN2, UNC5B, FAU, PIP4K2A, FBLN5, IFIT3, STRA6, SYNJ1, BDNF, NUP210, MBTPS2, ACTN1, TNFRSF1B, SRSF6, CNPY3, HIF1A, MYH11, BMAL1, SESN1, DOK2, ATXN7, SCAF8, USP27X, PPP1R35, TNFRSF10B, PCCA, OOSP2, RPL8, CCNYL1, TRIO, IL18RAP, RBMXL1, DGLUCY, IFI44L, DOHH, RNF14, VMA21, PLK1, S100A10, EMB, HMGB2, RASSF8, MIS18A, MSL3, TMED8, STPG1, BCL3, ABRAXAS1, S1PR5, ABCA5, SATB1, TP53, ATP11A, MDFIC, MCEMP1, EMC4, LRRC38, MAP3K4, PADI2, RAB12, TXN, METTL1, CYTIP, CDK10, UBL3, CCDC14, NUCB2, IFNAR2, TCP10L, ZZZ3, CD82, NEURL1B, CCDC70, RRM1, ADD1, DUSP5, TYMS, SYT4, CD200, F3, DBNL, RAB40C, TSEN15, MTFR2, EIF3D, SERINC3, TRIM37, ACP2, FBXL12, VTI1B, KCNN4, VWA7, PRIM2, YDJC, GRIP2, KAT6B, CLEC5A, SKA1, SLC17A9, MAP3K1, HOXC4, TMEM192, ISG15, ADCK1, WRN, PTBP1, LARP7, DGKA, CHMP7, MC2R, ID3, RPL3, NECTIN3, ARHGAP25, PPARD, CHRAC1, FTO, WDR3, E2F7, SLC32A1, IRF1, TUBB4B, FPR2, TPX2, PPIL1, DTL, MFSD12, MAP3K12, SPP1, TANC1, RGS13, PRSS23, ENG, KCTD3, LST1, ADAM11, PSMB2, TKTL1, SYTL2, CHMP3, SLC39A8, SCD5, PDGFB, MIX23, SLTM, UPB1, PRR29, AGPAT5, ZAP70, EGLN3, ADRB2, MRAP, SYNM, IFRD2, RPP30, ULK2, KLRK1, BTG3, RBM47, MCM2, ANXA2, LCN2, MAN2A1, ADCK5, ARF3, EEF1AKMT1, ATP8B4, PTPRF, SKIDA1, CYB5R1, RCSD1, NLRP6, CAD, MKI67, PARP6

Column: cir-22-0040_supplementary_tables_s1-s7_suppst1-7.xlsx-Supplementary_Table_S3-Unnamed_63
Caption: Click here for additional data file
Genes (516): TLR6, KAZN, PRKD1, KCNC1, ATP1A3, DPAGT1, GIMAP7, ITGB1, GFUS, NPTN, RORA, HERC5, TMCC3, FOS, POLD3, NDUFA1, RAB35, DIRAS2, KAT2A, ZNF597, ELK1, KCND2, MTERF2, NDC1, LSM6, PNLIP, GOLGA3, ATP5F1D, ZNF627, HOXB9, FRMD4A, GIMAP4, WWC3, BBLN, IL1R2, LIMD2, ADAMTS16, TAF11, CENPE, CTDP1, FUT7, SCD, TRIT1, TIPARP, P4HA2, TMEM71, SYNPO2, NMI, ARHGAP35, TPD52, ACTN1, H1-10, ADGRF5, UBE2L6, E2F2, PLXNB2, CTSV, SIGLEC6, ERRFI1, CAPG, DAXX, CD1D, PRDX2, S100Z, KGD4, DPCD, CD44, SPAG1, RAD17, FCGR2B, IFITM2, VTI1A, MIA3, PIGF, PCMTD2, NME8, ATPSCKMT, SIGLECL1, SF3A3, TPK1, RPL36, SLC2A6, NCK1, TNFSF15, CLASP2, CPSF2, TM2D1, STX6, RAPH1, IKBKB, PLRG1, QKI, RPL12, PRPF31, PDIA6, CXXC5, DAB2, EVA1B, CAST, NT5C2, CASP3, FGR, ARID5B, SPRED1, FAM50A, LAGE3, TPM2, NVL, ZNF576, TRMO, DDR1, CEP55, MTFR1L, TNFRSF4, CERS6, CACNG8, VNN2, PAX4, GZMM, LYL1, NUDT16, SDC1, POLR3C, ENO1, HIC2, LYSMD2, SLC35G1, CLK4, RPL18A, CD82, MIA2, FAM53C, LY6E, TNF, ARHGAP39, ERICH1, ACOT7, UNC5CL, MTM1, CCNY, CSGALNACT2, CHRNA4, TTC39C, GSG1, SDR39U1, MIER3, RUNDC3A, CDC7, GEN1, PLAC8, NDST1, ANXA9, CD19, CREB3L2, AVPI1, AOPEP, LEMD3, SLFN5, PDPN, PGRMC1, RTN3, TSPYL4, RPLP1, CKAP2L, CRYZL1, RRAS2, EOMES, SF3B6, APLP2, UPP1, ITGB7, SMAD7, VPS45, RRAS, DCAF5, PANK4, CTDSP2, DNER, ATP8A2, DLX4, ZNF608, PFDN1, FANCB, CTSS, PTPRJ, TM2D2, NDUFAF2, JMJD6, CYFIP1, DGKA, NSMAF, CD247, DNAH8, UGCG, PGBD2, IGHMBP2, PEBP1, MMRN2, DMPK, BAALC, IFT52, CTSW, PDRG1, PA2G4, CBFA2T3, IRAG2, CST3, FOXRED1, FDPS, TBC1D4, HMGA2, SELL, DUSP19, CKLF, CCKBR, RHBDD2, MATR3, KRTAP5-9, RAD51, HOXD10, SMPD2, NUP98, KBTBD8, ITM2A, EID1, IDI1, DCN, CFH, AHCYL2, SCFD1, ACTL9, DNTT, SLC48A1, GZMB, SLAMF8, MYO5A, TIAM2, CCNB2, THUMPD1, ARVCF, DPH6, ASF1B, BET1, OAS1, CYB5A, KBTBD12, COPS5, GBP1, ATP6V0E1, RGMB, CNOT11, DNAJC15, GNPDA1, IL7R, FAM241A, PLAGL2, TRA2B, KLRG1, IRF6, ZDHHC13, BRAP, HSPD1, ZNF263, CREM, COX6A2, TMEM273, SARAF, RIC3, HECA, GALNT11, WDR33, PHKG2, ARL6IP1, MCHR1, ISOC1, MRPL54, EIF3D, CNTN2, ZNF282, MANBA, GP6, CD3G, RIGI, INHBA, MOB1A, FCAR, MSL2, STAB2, STAT4, RASSF2, POLR2A, ANKH, GNB4, CA2, DUSP3, HLA-DOA, HNRNPD, RPL39, VAT1, LRATD2, PRDX4, ZNF746, NFIL3, CAMK1D, MS4A1, ATP5MC1, TMEM14C, CD28, SAAL1, MROH1, NCKAP1L, PBX2, DCP1A, MRPS28, TMBIM4, ADK, RSAD2, IKZF2, RHOT1, TSPAN8, WDR4, CCND2, SGPP1, BCR, EGR2, PNLIPRP1, CEP164, PRF1, CIDEB, TUBA1A, VIPR1, FOXP1, CDCP1, C4BPA, TCF19, SIDT1, NUP37, PRKDC, CBX6, ADM, ARHGEF25, PTCH1, GJA10, RRP9, LMNB2, TIMM44, LDAH, TBC1D1, ZNF823, FAS, LCP2, MYADM, ADGRG1, TRAF6, PHF3, INSM1, TSPOAP1, PTTG1, B4GALT1, RELCH, NDRG1, GSE1, AP5S1, TK2, RNF39, P2RY10, CDC14B, LAP3, UTP3, SLC4A2, SKI, HBQ1, RPL28, NCAPG2, PEX3, ARL4C, DYNLRB2, GLRX, MPEG1, SASS6, EPC1, RGS5, DUSP6, ARMCX5, RAD54L, MCEMP1, ECHDC2, CIP2A, MBD5, FGF23, TMUB2, EIF6, TMEM8B, TIGD2, NSD2, HK2, GPR162, EPHB1, CD300LB, PSMD8, IFI6, BICC1, RBL2, MAL, SLFN12, SGCE, TTI2, NCBP3, IL6R, FAM229B, PTAR1, CTDSP1, USP2, IL27RA, SLF1, SNRPD1, PHLDA1, CEBPA, VLDLR, PNMA1, F2RL1, NR1D1, MTCL2, IL17RA, RNF44, CSDC2, CX3CR1, PLSCR1, PRR29, SLC66A3, TMEM63B, VWA7, CTSE, RYBP, LRRC58, CNKSR2, NMNAT3, AKAP1, STEAP1, PNPLA7, PPIL4, CNPY2, INPP5A, MLLT6, MIF, CHMP7, VXN, PTPN22, MRPS33, EDN1, NAT1, SLC52A3, CXCR2, NUMB, PIAS2, STK26, PNLDC1, ZBTB37, COL4A1, ARC, PEX10, ACP2, NUDCD3, PELI2, CDK2, PTPRCAP, SCML4, KXD1, IRF1, UBD, STOML2, GATAD2A, GNAI3, KLF6, TPD52L2, SH3BP4, TCF4, JADE1, NIBAN1, QDPR, SCLY, ITGA6, ASAH2, LPGAT1, NCOA1, PRKCD, RHBDF2, GFOD2, TRAPPC14, S100A6, PPP3CC, PSMB8, PTGDR2, CAPN13, PARP6, NINJ1, TESK1, GPRIN3, TOMM40, CDK2AP1, KLRB1, IFT88, SH3BP2, AQP7, RAB30, CKB, ALCAM, GSDMB, HSP90AB1, PDE1B, CEP85, LRRC42, PROCR, RELB, SLC6A12, DUSP2

Column: cir-22-0040_supplementary_tables_s1-s7_suppst1-7.xlsx-Supplementary_Table_S3-Unnamed_64
Caption: Click here for additional data file
Genes (506): EEF1E1, AFG2B, XDH, BACH1, SLIRP, LRTOMT, RIPK1, F2RL3, FBXO46, IRF4, CD8B, CERS5, CCL20, KLRG1, IDO2, CDK1, TUBGCP6, SELP, H2AC15, KATNAL1, GPR65, STAMBPL1, EMB, FGD5, ATP8B4, GOLPH3, PLGRKT, LGMN, SPZ1, ANGPT1, ADAM19, RFNG, HASPIN, OSTF1, DNTT, ABTB3, CDYL2, TBC1D24, FADS1, GLRX, TFF3, NELL2, GMFG, CARD10, SLC46A3, CMAS, KLRD1, ANGPTL4, GRSF1, PDHA2, LBP, WDR33, PDK4, SERP1, TNNI3, DTX3L, PTTG1, TUBGCP5, FAM50A, TMEM230, POLR3G, LARP7, PRAF2, XPO7, VPS39, SLC7A7, OAS2, C1QTNF7, APPL2, ALOX15, ACTR6, DDX5, DGKA, CYTH1, EMP3, RAG2, AZI2, DARS1, NCF4, CNGA1, ETF1, CNR2, MYH2, CAD, TMEM26, CTTNBP2NL, MYB, DPH6, SLC16A10, RSRC1, FOXO1, BTBD19, ANXA2, IGSF9B, HSD17B10, MAN2C1, YPEL2, GPC1, AMMECR1, ATRNL1, NDUFA2, SAMHD1, THSD1, LDAF1, MCM2, ARMC3, EEIG1, CD5, SUSD1, TGFBI, BACH2, GTF2H4, DHX58, TSC22D1, ARHGAP5, ZNF804A, LITAF, C10orf62, PDLIM5, TFPI2, BPI, ZBTB32, ABHD17B, EXPH5, JARID2, H2AJ, CNN2, STK36, ADSS2, ZNF622, CCL8, BTBD3, EFCAB7, PDCL3, CD33, DCT, MYO1F, CHST12, FKBP1B, GMPS, NIPSNAP2, STIM2, BRCA1, MAP7, C1QC, ZDHHC18, EPS8L3, ACCS, CCR10, H3C7, WNT9B, CTPS1, TRMT1, GINS1, TMEM256, HIC1, PGAP1, B4GALT1, RNF133, SLC31A1, H2AZ1, LAPTM4A, RASGRP1, IMP4, PDE7A, TLE4, MELK, ATP8A1, CA9, FGD1, SMAD5, PTP4A3, ATP6AP2, DOCK10, EPPK1, TRPV2, ADORA2B, RAD54L, CLIC4, ERCC2, BCL7A, PHLDB2, SHISA5, CHEK2, PIK3AP1, PANX1, RAB33B, AREG, AJM1, ASB2, AKAP7, CTSB, SPA17, PNP, TLE6, GABRR2, CPEB4, MPP1, STIL, LFNG, RAB8B, PABPN1, CTSS, CRISPLD2, GAPVD1, DBF4B, CKS1B, MYL11, GTF2A1, PTGR1, EMC8, CACNG1, SALL2, ALCAM, CCT5, DHRS1, ZUP1, LCN2, SCP2, KIF13B, TNFRSF18, CNKSR3, RRAS2, INPP5D, DNPEP, TEX264, CMPK2, CYFIP1, AP4E1, S100A11, CPSF3, FOXF1, KIF26A, SNAPC3, ADGRG6, RPS10, DDX17, SLPI, TEKTIP1, ZBTB18, CSTF3, GPC4, CDC37, MTARC2, CYYR1, METTL8, TNIP3, GPN3, PIM2, PTPRB, RHOF, KRT73, CYB5R1, ACSF2, EGR2, ARHGAP15, FAM13B, STK17B, GCA, IER5, CAPNS1, CEP68, SNX5, POU5F2, NMBR, MPZL3, REXO1, KLF6, TUBB6, C4BPA, FCHO1, EEF1A1, HNRNPA3, ZFYVE19, FGR, SDC1, RAD51C, PIP4P2, UNC119B, BHLHE22, RBM8A, FBXO5, BCL2L1, MED11, NCCRP1, IRS2, ZEB2, ASRGL1, BCKDHB, CSNK2A2, SASH1, MAP1LC3A, RPL7, TIMP2, MAPK7, PTPN22, CNOT3, POU2F2, PPFIBP1, CCT4, LHFPL4, FAM193B, RBL2, PRKD2, SUCO, CORO7, S1PR1, ASPRV1, MCM3AP, MYADM, ZNF461, GNRHR, XPO6, BPGM, PLP2, TTC3, DNM2, GJB2, PPM1K, CREM, PMVK, UBE2QL1, IL1B, SLC23A2, FRMD4A, B3GNT8, PCOLCE, SYT11, RANBP3, KBTBD7, CD44, LRRC20, TADA1, MRPL41, TBC1D28, ZBTB33, CUEDC2, RAD51B, RRP1B, NETO2, ATP6V1G3, NSD1, GALNT10, CCL4, SLC35B4, RBL1, NDRG1, SPRED1, COMMD3, IGFBP5, TOMM20, HPRT1, ESF1, ABI3, LAT2, DPP8, MID1IP1, TFEB, BIRC3, RALGPS2, PHF19, CLDND2, ILKAP, PHB2, DDX50, GPR183, ABCA1, VSNL1, RPL14, ABHD4, KCNN2, RRP15, NUP205, PAFAH1B3, TNIK, TMEM208, NSG2, TMEM106C, FAM120AOS, UQCRC1, SRA1, TTF2, PRSS12, SEMA3B, ADH5, VAV1, IRF5, MRPS16, RFTN1, WNK1, SNTB2, PAQR6, NEFH, MMP12, MYL4, ZSWIM5, C15orf40, IL12RB1, PLPPR2, KAT2B, CERK, LETM1, RGS12, AFG2A, GABARAPL1, MAP3K7CL, PEAK1, TMEM140, IFRD2, CHST1, ITGB3, COL8A2, MOGAT1, LARS1, S100A10, FCER2, TSPYL2, DAP3, NEK6, C2CD2, NDUFAF1, SBNO2, TSPAN14, IL2RG, TRIP10, ACTN1, DSCAM, ITGA6, ABCC12, TRIM37, NDUFV3, PPT1, ATP5F1E, DDX19A, GAPDH, CDK4, METAP2, TREML4, HBS1L, CST6, AP5M1, MRPL18, KNSTRN, DCUN1D5, ZFP92, ARMCX4, TBC1D17, LDLRAP1, DCTPP1, UBE2D2, SARAF, DNASE2, KBTBD11, RAPGEF4, TCEAL1, EPHX4, FAM8A1, KLHL12, MEOX1, BZW2, DUSP4, FBXL20, MRPS2, NLRC5, IL12A, TSC1, RBBP9, CD81, RRAD, NAPSA, SCNN1B, FOXF2, HLA-DOB, NEUROG1, RGCC, EIPR1, INMT, STING1, RUFY1, VASP, FBXW7, ANXA3, IFITM3, GPA33, WDR26, RASA3, DRAM1, MFSD6L, C2orf76, PRKCD, FKBP2, BMS1, COPS5, IFIT2, ZC4H2, FKBP9, GRN, PHACTR4, KIF11, PHF13, KCTD12, TAGLN3, WEE1, VIPR1, NHEJ1, TNPO1

Column: cir-22-0040_supplementary_tables_s1-s7_suppst1-7.xlsx-Supplementary_Table_S3-Unnamed_65
Caption: Click here for additional data file
Genes (507): TPCN2, SRGAP3, DSC1, PREX1, ZBTB20, CXCR2, KCTD17, VAPB, HIC1, SCP2D1, TFPT, DHRS7, LDLRAP1, MOV10, FGL2, LAG3, CELF1, HADHB, PSTPIP1, SCNN1G, PASK, MEIS3, STAT5B, GPHN, ESYT1, TIMM13, HECTD2, ZMYND8, TNFRSF10B, N4BP1, CTSS, WFS1, BARD1, HIVEP2, NDFIP2, KDM2B, SLC6A13, TCF19, NAA10, PDGFRB, GPR18, SLC7A5, SPRED2, IK, SLC25A20, CD28, NTHL1, SORT1, MED12L, PRXL2B, IGSF8, MAF, TCAIM, IFI35, CRTAM, AGFG1, RELL2, VPS72, TTC28, DENND6A, GALNS, SORCS2, PGS1, TRIM26, EGR2, CRYBG3, ICOS, ZNF546, TSNAX, CHMP5, GGPS1, CCDC28B, TTK, KDM1B, LDLR, CD2AP, LRG1, PAM16, MET, ID1, NR2C1, TRAPPC1, ITGAM, COL8A2, SPART, KIAA1191, GABPA, MAGED2, TUBB, RUNX1, HMOX2, PTPN4, ACTN1, SRM, LHCGR, PIM2, SEMA4F, TP53RK, LENG9, GNPTG, RICTOR, CENPM, CTLA4, CHD7, MLKL, FSAF1, RABGAP1L, MMP8, SELENOH, YPEL5, TRAF5, ASPA, PPP2R5A, CAMLG, RAD51D, GLA, DIAPH1, SAGE1, USP36, SPICE1, ATAD2B, S1PR5, FAM193B, GRAMD2B, UQCRQ, RPL5, FOXRED2, UCK2, IPO11, STEAP1, CPT1A, TNFAIP2, CRYGA, SLC34A2, NUDCD1, KCNS2, RCE1, APPBP2, CISD2, MTCH2, SIX2, CD160, ANKRD50, FOXO3, PER2, SOX11, POLE3, COL6A5, KCND2, JSRP1, CD63, CTSH, ZC3H13, LCE1A, FRS3, CARS1, FRMD4B, CCDC34, EBP, SREBF2, SLC35B1, POP4, FIBP, STS, GATA3, CSDE1, SH3GL3, P4HTM, RBM38, DMRTA1, SELL, SLAMF1, CALN1, TSPYL4, POLD2, NBR1, MGST1, PISD, VMO1, TBCE, SCEL, RGMA, PLK1, ITPRIPL1, ITGB7, PKP4, NRIP1, FAM53B, RAB14, CACNG3, H1-0, PDPR, SLC41A3, MAP4K5, OOSP2, PIGB, NDUFAF4, LFNG, SAMD12, FURIN, MT1M, TXNIP, RBM14, SPAG5, NKG7, FASN, C1orf53, INSL6, HIF1A, CCR1, TUBA1A, PRR14, AKT3, MBLAC2, OCIAD1, GTF2F2, BCL6, ZNF830, ANK1, JAK1, UBE2N, RAB33B, PRDX5, MAP3K1, APOC1, S100A8, TMCO1, COQ10A, PDCD4, RNF216, ARPP19, TSPAN18, TFDP1, TCF12, PIK3AP1, TLE1, CNR2, CTC1, CCDC7, VCAM1, IL6ST, UPF1, SUGCT, PLS1, TPI1, PELI1, PRAF2, GPX2, HDDC2, RPP14, NR1H3, SRSF11, BASP1, LIPA, RASSF5, PLXNA3, NID1, PNO1, PRRT1, UBA2, AMZ1, HAAO, SNAPC2, TRIP13, MTFR1L, UPP1, LOC728392, GCLM, EPHX1, GBP2, SLC25A3, CKLF, PERP, ITGA2, ARID5A, TLR1, ANGPTL1, NSUN4, CRYGS, PHETA2, RIGI, PELI2, GNPDA1, XPR1, DENND2D, GZMB, CAPN2, PDGFC, IRF5, PKN1, SEMA3C, CCM2, GRAP, TAS2R60, PTPN12, RAD23B, ALG10, GCM1, GRK6, PLEKHA1, TMEM35A, SLC25A22, C1R, EVI2A, PFN2, C3orf70, ACAA1, RYK, MRS2, SDHD, RPTN, CHD3, DCTPP1, IFIT3, SIVA1, GNL3, MFHAS1, RRP1B, RREB1, RHOQ, PCCA, CRELD2, S100A4, FUBP1, DOT1L, PTP4A3, LIG3, SLC9A6, HSD17B14, DAPL1, KDR, TTC36, PCSK2, CDC5L, EXOG, ANAPC5, SNX10, MARK2, PLSCR1, METAP2, BBOX1, ZBTB26, EMC2, DENND2B, RAB17, ARHGAP26, RAD51C, ENO2, ACSF3, EIF6, SPINK4, NOX3, MKNK1, CLPP, MKLN1, TIAM1, SAR1B, CDC42BPG, RUNX2, CYRIA, PLAAT1, GPR171, ZNF135, IGF2R, GYS1, NEK7, ABTB3, F13A1, ZCCHC2, RPL27, AGRN, MANBA, RASGRP2, BOD1L1, SLC30A1, TEDC2, FABP12, PPTC7, SIN3A, BCAP31, CCND3, SNTB1, TPD52, SLC39A5, CCNB2, TMEM158, SOCS5, THY1, GPR146, RFK, PDCD6, ACADVL, BCL11A, COL14A1, GREB1, AKAP4, SLC40A1, PAFAH1B3, OGFOD1, N4BP2L1, PGLYRP1, SMIM5, ZNF467, IRF4, SLFN13, TSPAN3, HTR3A, ARL14, CD3G, S100A13, MRPS22, MOB1A, PPP1R27, PLCXD1, TTC17, TKFC, XRCC5, SLC2A3, LY9, LPXN, ATG9A, LGALS4, ITGAL, ATP13A1, RNF103, ZNF251, BMP2K, WDR7, TRAF4, IDH3A, SLC38A1, SNX1, HMGB1, S100A10, PRR5L, APOBEC3D, CHMP7, SLC39A6, GPCPD1, MAGEE1, SH3BP5, CFH, DENND5A, GGT1, CD52, CSE1L, WDR55, ENTPD2, SERPINF1, HDAC1, MRE11, PTPN1, ADRA1A, MAP1LC3A, KLF13, BRCA1, GTF3A, ITGA10, SMPD2, MSH2, HPS3, HIGD2A, H1-2, TDP1, ABCB1, UNC119B, NELL2, STK17B, GNAQ, DIP2B, MUTYH, TP53INP1, SERINC3, TOMM40, BCL2L11, C4orf36, NUP210, ACOT11, TNFRSF10D, L3MBTL3, RPN1, PWP2, EML3, PCID2, LSM12, COL4A5, SUN2, TOX, GPX1, CKS1B, ZMIZ2, SLC25A32, LAMA5, CTSG, CYTIP, FOXP3, TACC2, RCC1, RPF2, NUDT16L1, ZC3H14, UTP18, GMFB, EME1, PDE4B, RAB31, TBCK
